Paper: PMC4864925
Gene lists read by software from the paper's tables and supplementary files (Rummagene). Names were converted to human gene symbols, whatever the organism studied; row order is not kept.

Column: 13073_2016_311_MOESM6_ESM.csv--Seed
Genes (128): COPB2, DHX15, TOM1, IRF4, OFD1, POLR2B, RIOK3, WDR36, HK2, G3BP1, PIGK, NR1D1, VARS1, CSNK1A1, WDR75, UBE3C, DCAF7, STAG1, MYD88, PAFAH1B2, ATP5PO, TUBA3C, PDIA3, LDHB, SHPRH, NAA10, MED1, SQSTM1, ERCC4, FTL, TAB1, ITGAV, MKI67, AHCTF1, SYNE2, EDC4, RAD18, IST1, CERCAM, TBC1D15, AHCY, RNF20, HNRNPU, RAB8A, NASP, H2AC1, UBA52, RDX, PPIF, AUP1, LARP4B, KIF4A, GGH, BSG, NFE2L2, MSN, FBXO11, COPS3, RNPEP, GNAS, PSMD10, BAIAP2, EIF3A, H2BC13, EEF1A2, ZFP42, DHX9, CHEK1, ABCD3, OTUD7B, ASCC3, PFKM, H2BC12, PRPS1, DVL3, TUBB4A, EZR, RSF1, ATF6, XPC, ITGB1, PRP4K, CENPF, RPN2, KRT8, ATL3, EFTUD2, CIITA, ROCK1, ACSL1, PABPC3, CDC42EP4, H2BC17, PFN1, CDC45, TOR1AIP2, WRNIP1, NCAPH, DIS3, RALY, SCAMP3, PSMC2, USP22, EXOSC10, BAZ2A, RPS3, H2BC5, NAP1L1, LRRC59, SULT1A1, NR1H4, XRN2, PLXNB2, HECTD1, TTC9C, SNRPN, NUP153, CEP55, ARF1, PSMD13, EIF2S3, CPD, PARN, STIP1, NUP93, NDUFS3, HSP90AA1, DNAJC11

Column: 13073_2016_311_MOESM4_ESM.csv--gene
Genes (43): SMC3, H3C6, ITPRID2, MKI67, EIF2S3, KMT2C, MYC, IDH1, CAND1, GRIN2D, LMNB1, OLA1, UBC, EZR, ABCC1, NCOA4, TUBE1, HSP90AB1, MDN1, UQCRB, NPM1, PTEN, SCRIB, RALY, PSMC6, AKT1, PYGL, MAEA, CKB, AHNAK, PGK1, XPC, DNMT1, CTDP1, CCT8, USP9X, PMS1, PLEC, AKAP12, SETX, SF3B1, PARP1, VARS1

Column: 13073_2016_311_MOESM5_ESM.csv--PTM_Enzyme
Genes (715): NPHP3, RSPRY1, FBXO33, PHF8, ATXN7L3, TOPORS, RNF216, DNAJC7, TAF12, CHD5, UHRF1, UBE2G2, IFT88, PHF14, ATXN7, RNF182, AREL1, ATXN3L, NAA16, TRIM14, MGRN1, MSL2, NAT14, TWIST1, NEDD4L, INTS12, USP16, FBXO10, SNX21, ZFP91, TRRAP, ASB4, TAF1L, BABAM1, BRD9, JOSD2, MAP3K7, CIZ1, MKRN2, MID2, TRIM50, RAG1, TRIM32, NRAP, ING3, UBE4A, NCCRP1, NOP16, USP19, UBE2M, IL1B, SPAG1, ZFTRAF1, FBXL17, UBE2D1, TTC7B, BPTF, BRD10, KAT6B, USP44, PHF7, LNX2, YOD1, RUVBL1, USP9X, RNF25, ANAPC4, RNF32, FBXO30, PRPF19, TTC32, NCOA1, PIEZO1, RNF180, TRIM23, UBE2W, TRIM4, ARRB1, FBXL20, RNF186, KAT8, G2E3, TTC17, PEX2, EID1, UBE2K, HACE1, USP32, VPS41, TRIM49, MORF4L1, CTCF, TRIM56, UBE2R2, CABIN1, L3MBTL1, TRIM68, USP9Y, FBXL7, PEX5, SRCAP, NSD3, TNFAIP3, PHF1, SAT2, FBXL4, RANBP2, RLIM, UBE2Z, CDC23, PCGF1, PRKN, MDM2, PHF6, TTC8, PHF3, TRIM38, TTC28, AANAT, TTC4, OSTM1, TRIM13, TRIM46, PHF19, OTUB2, USP26, HAT1, SIRT7, VPS18, ANAPC2, ZNF850, MUC1, KDM4B, UNK, KLC3, TADA3, FBXO3, HDAC6, ING5, WSB1, BRPF1, NASP, USP21, RNF130, SGF29, PYGO2, SAP130, FBXL22, FBXO4, KAT7, FEM1B, LEF1, TRAF4, FBH1, TRIM65, USP42, BRDT, RNF26, WWP2, FBXO7, HERC1, ZRANB1, SKIC3, TRIM37, SPI1, ING2, MEAF6, NAA15, TTC13, CBLC, PHRF1, RAD18, UBR1, USP13, TAF1, RPS6KA5, LMO7, CCNB1IP1, JADE2, BRD8, ASH1L, UBE2A, CUL9, FBXO31, RNF144A, BRD1, TRIM9, HDAC5, DCST1, RNF169, UBE3C, TAF6L, MYSM1, UIMC1, NEDD4, TRIM6-TRIM34, TRIM45, UBE2NL, RNF146, TRIM25, PHF20, ZNRF2, CHD4, EP400, BMI1, ARIH2, USP22, FBXO38, NSMCE1, NAA20, FBXO9, USP33, FBXO42, MSL1, USP3, RNF11, PPID, PJA2, TRIM15, TRIM16, IFIT1, TTC36, FBXO45, TAF7, USP37, TSPAN17, GPSM2, FBXW7, RNF220, BRPF3, CXXC1, SH3TC2, IRAK1, HCFC1, SIRT1, TRIM43, SMURF1, MTA2, RNF7, MECP2, UBE2J2, TRIM36, MSL3, RNF115, MLLT10, KAT5, SET, USP11, USP8, STUB1, XIAP, KAT2B, KLC1, PSMD14, MIB1, UBE2Q1, ATAD2, TTC21B, CCNF, AIRE, APBB1, BRD2, UBR5, UBE2U, MBIP, UBE2T, BIRC3, TRIM21, JADE1, HECTD2, MAP3K1, UBE3B, CBX8, BRCA1, FBXL14, MID1, RNF152, USP2, SYTL4, SP140, FBXW11, UBR4, UBE2D4, TRAF2, LONRF2, MDM4, MTF2, CDC27, USP20, ZFP62, RNF4, WDSUB1, RNF2, KMT2A, UBE2C, PPP5C, ING1, SNAI2, KDM4C, BAZ2A, UBE2I, SPOP, SCAF11, SUPT3H, HDAC10, ZNRF3, TAF9, SIRT2, SP140L, RNF19A, ZSWIM2, TANC2, ELP3, NSD1, BRWD3, PBRM1, MEX3B, NAA10, HERC4, GTF3C4, RCHY1, SUPT7L, BIRC2, ARIH1, KAT2A, TRIM28, FBXO17, TRIM24, ATXN3, GTF3C3, POR, PHF12, RC3H2, DIDO1, CYLD, FKBP5, RNF181, UBE2E1, PHF21A, UBE2B, HDAC9, RNF123, TGFB1, YEATS4, PYGO1, ZFP36, ANKIB1, RBCK1, RNF121, RNF168, HDAC7, KDM5D, TRAF6, ITCH, MCRS1, HECTD3, DPF1, ZC3H7B, PHF11, UBE2O, DNAAF4, HERC5, TOMM70, HDAC8, KMT2C, DTX2, FOXP3, MNAT1, FBXO40, MAPK3, USP15, HECTD1, DMAP1, RNF208, RNF20, TAF3, FBXL3, NFX1, NAA40, RNF213, TANC1, SHPRH, TRAF7, USP46, TRAF3, RC3H1, DNAJB2, TRIM5, KDM6A, FBXO6, MUL1, USP4, BAP1, LRSAM1, BAZ1B, UBE2L3, MYO15A, CREBBP, USP34, RNF41, TRIM62, CDC34, TRIM41, KAT6A, BRD7, NCF2, RNF135, LDB1, FBXO24, NHLRC1, CNOT4, USP12, PDZRN4, RUVBL2, TTC3, PHIP, WWP1, TADA1, FBXO21, UBE2S, HECW1, FBXL8, TTC27, KMT2E, SMARCA2, UBE2L6, EP300, RNF34, RBBP6, PHF23, MEX3A, SIAH2, FBXL5, ING4, CHEK1, DTX1, RNF113A, BRCC3, RFPL4B, UBE2H, GNPNAT1, CLOCK, RNF19B, MYCBP2, FANCG, RNF6, TRIM63, RNF13, RNF125, FANCL, RNF113B, PML, IRF4, FKBPL, IFIT3, RNF187, ANAPC7, USP7, FBXL2, CGRRF1, PCGF2, RNF214, LTN1, KEAP1, ZNF738, TRIM55, TRIM33, ATRX, OBI1, USP47, BRD4, OGT, PAXIP1, HERC2, FBXO25, BRWD1, MYLIP, TMTC4, UBR7, FAM161B, SIAH1, RBX1, TTC9C, LNX1, TRIM17, ANAPC5, RPAP3, FBXO11, NAA50, GATA2, RAI1, TRIM6, CDH13, USP28, TRIM11, UNC45B, UBR3, BAZ2B, CTBP1, UBE2N, TCF3, RNF8, TAF10, BIRC7, BAZ1A, RNF185, USP25, RNF183, FBXL12, IFIT2, SKP1, TONSL, FBXO22, ZMYND8, UNC45A, RNF5, ANAPC10, DTX3L, YEATS2, TAF5, ABLIM1, KDM5B, TRIM42, UBE2E2, SRP72, RNF138, KDM4A, HDAC4, PELI1, GPSM1, RNF103, KLHL20, AMFR, UBE3A, RPS6KA4, BBS4, TAF5L, TADA2A, FBXO28, BRCA2, UBE2E3, RNF212, CHFR, UCHL5, HLTF, CHD3, FBXL6, OTUB1, VHL, PHF2, FBXW9, WDR5, DR1, CDC16, NAT9, RFPL4A, BARD1, KLC2, TTC14, WDR48, UBOX5, PPIL2, UBE2G1, KLHL8, UHRF2, DPF2, CBLL1, RNF112, VPS8, NOXA1, BRAP, UBE2Q2, COP1, MKRN1, MUC5B, FBXO2, UNKL, SH3RF3, MALT1, USP1, SYVN1, LETM2, RNF40, HDAC1, FBXO44, TRIM22, UBE4B, RNF157, TTC34, HERC3, PDZRN3, FBXL18, NOC2L, TRIM27, FBXW2, RNF139, USP6, CBL, FBXO27, RNF14, TRIM52, UBE2J1, HUWE1, TCF19, CBLB, SIRT6, CPA4, ZNRF1, RNF151, BAG6, TRAF5, UBE2D2, SNCA, UCHL1, DNAJC3, KDM5A, PPARGC1A, SKP2, RNF217, JADE3, MIB2, KDM2B, POLE3, POLE4, HDAC11, KDM5C, SAT1, ANAPC11, RNF144B, BRD3, NAA30, SP100, FBXW8, TMTC3, NEURL1, PAX6, RING1, TRIM8, PEX12, SH3RF1, ENY2, TRIM2, UBE2QL1, FEM1A, RFWD3, TTC12, PHF10, RAPSN, ASXL1, FBXO5, PJA1, FBXW5, ELP4, FBXO16, MYOCD, MBD3, FBXO15, ZNF43, SMARCA4, UBR2, KLC4, TOMM34, NCOA3, NSD2, DTX3, DZIP3, LONRF1, KDM2A, OTUD5, CTR9, CBLL2, MEX3D, RNF128, RNF167, OTUD7B, BTRC, TMTC2, USP17L2, PEX10, RFFL, HDAC3, HECW2, RNF111, HERC6, TCF20, EPC1, STIP1, USP5, ZFPL1, SMURF2, RNF43, USP10, RNF31, ACTL6A, BIRC6, NAA11, UBE2D3, IFIT5, ZNF598, ATAD2B, FBXL19, PHF20L1, ST13, ZMYND11, HDAC2, TTC7A, STAMBP, TRIP12, ZER1, FKBP4, MLLT6, LONRF3, SP110, FBXL15, TRIM59
